Paper: PMC10850799
Source: Rummagene, which extracts columns of genes from supplementary tables. Genes are given as human symbols even where the study used another organism, and not in the table's order.

Column: MOL2-18-305-s001.docx-0-; MOL2-18-305-s001.docx-1-; MOL2-18-305-s001.docx-2-
Genes (20): NOTCH1, RET, STK11, APC, USP9X, CSMD3, IGF2R, KMT2C, PIK3CA, RB1, SMO, SYNE1, BRD3, CREBBP, TP53, KMT2D, DCC, TRRAP, TAF1, LRP1B
